Paper: PMC8728246
Source: Rummagene, which extracts columns of genes from supplementary tables. Genes are given as human symbols even where the study used another organism, and not in the table's order.

Column: gkab1128.nxml--Gene_symbol
Caption: and consists of well-known hubs with very high node degrees >1000 (e.g. MYC with 193**2**)  Top 30 hub proteins in ConsensusPathDB 2022PLEKHA4APPESR2ESR1NTRK1MYCKIF14H4C1JUNEGFRCITNR2C2RECQL4BRD4EFTUD2RNF4BIRC3UBCXPO1TP53EGLN3CUL3BRCA1TRIM28GRB2HTTPHBKIF20AHSPA8COPS5
Genes (30): H4C1, APP, BRD4, MYC, ESR2, BRCA1, JUN, HTT, TRIM28, NTRK1, BIRC3, ESR1, GRB2, HSPA8, EGLN3, NR2C2, PHB1, RECQL4, COPS5, EGFR, KIF14, KIF20A, RNF4, CIT, PLEKHA4, UBC, CUL3, XPO1, EFTUD2, TP53
